Gene lists read by software from the paper's tables and supplementary files (Rummagene). Names were converted to human gene symbols, whatever the organism studied; row order is not kept.

Genes (6): MYC GAPDH SLC2A1 HK2 SLC2A3 LDHA
Column: bt-33-4-621.nxml-Table_1-Gene

Paper: PMC12215043
